Paper: PMC7295243
Gene lists read by software from the paper's tables and supplementary files (Rummagene). Names were converted to human gene symbols, whatever the organism studied; row order is not kept.

Column: pcbi.1007882.s007.xlsx-S2_-_discovery_pQTLs-Protein
Caption: and 118 pQTLs from the SomaLogic analysis, corresponding to 99 proteins and 111 SNPs (**S2 Table**)  Discovery pQTLs.pQTL associations discovered by LOCUS in the Ottawa cohort, using the mass-spectrometry and SomaLogic datasets.(XLSX)  Click here for additional data file
Genes (59): GRAP2 KLK11 ICAM5 INSR PON1 LEPR HGFAC IDUA CCL7 ITIH3 ERVMER34-1 IL25 FCN2 IL6R PCSK7 NAAA TIE1 MBL2 IL2RA MMP1 FCN3 RAB3IL1 CD209 KLK6 ECM1 VEGFA AHSG BST1 CFHR1 CRIPTO CCN6 XRCC6 PROC TIMP3 GPC5 CFB KLKB1 MICB HRG ICAM1 KNG1 IGF2R KYNU CPNE1 FCRL3 COTL1 MICA CD33 SAA1 GNLY CFHR2 DDR1 MAPK3 ERAP1 CNTN2 CASP2 CCNB1 GRN ICAM3

Column: pcbi.1007882.s009.xlsx-S4_-_overlap_with_public_pQTLs-Protein; pcbi.1007882.s008.xlsx-S3_-_validation_pQTLs-Protein; pcbi.1007882.s014.xlsx-S9_-_pQTLs_vs_clinical-Protein
Caption: > 0.8; four of these 20 hits have isoforms involved in known pQTLs, see **S4 Table**  Overlap with public pQTLs.Overlap of the validated pQTL associations with public pQTL associations (PhenoScanner).(XLSX)  Click here for additional data file
Genes (49): LEPR PON1 CD209 MAPK3 TIMP3 CD33 KNG1 ICAM5 TIE1 FCN2 GNLY NAAA CNTN2 ERVMER34-1 IL25 PROC AHSG ECM1 MICA MICB FCN3 CRIPTO HGFAC KLKB1 GRN CCN6 IDUA PCSK7 ITIH3 GPC5 FCRL3 BST1 MBL2 CFHR1 CPNE1 CFHR2 HRG IL6R ICAM1 INSR SAA1 ERAP1 CFB XRCC6 IGF2R CCL7 VEGFA KYNU KLK11

Column: pcbi.1007882.s011.xlsx-S6_-_compare_GEMMA_summarized-Protein; pcbi.1007882.s010.xlsx-S5_-_compare_GEMMA_individual-Protein
Caption: (full list of SNP-protein hits in S5 Table and summarized by sentinel SNPs in **S6 Table**)  Comparison with univariate analysis, sentinel SNP-protein pairs.Comparison with the univariate two-stage analysis using GEMMA, hits summarized by loci.(XLSX)  Click here for additional data file
Genes (53): CFHR2 CD33 KNG1 CCN6 MICA CRIPTO C1S FCN3 CFHR1 LEPR FCRL3 CPNE1 ERVMER34-1 IL16 IL25 PROC PCSK7 IDUA IL6R CCL7 ICAM5 IGF2R PON1 HGFAC ITIH3 NAAA TIE1 MAPK3 FCN2 ECM1 ENPP7 CNTN2 GNLY BST1 GRN FUT3 CD209 VEGFA HRG ICAM1 ERAP1 SAA1 MBL2 MICB AHSG INSR CFB KLK11 KLKB1 GPC5 TIMP3 KYNU XRCC6

Column: pcbi.1007882.s008.xlsx-S3_-_validation_pQTLs-Protein_coding_gene
Caption: discovered MS pQTLs, and 98 of the 118 discovered SomaLogic pQTLs at FDR 5% (**S3 Table**)  Validation pQTLs.pQTL associations discovered by LOCUS in the Ottawa cohort and validated in the DiOGenes cohort.(XLSX)  Click here for additional data file
Genes (88): INSR PROC KLK11 CST5 ESD CFHR1 TIMP3 SIGLEC9 GPC5 IDUA ERAP1 MAPKAPK3 FLT4 TGFBI KNG1 ECM1 F12 CD33 FCN3 MAP2K4 LEPR CFB HGFAC PCSK7 IL1RAP WFIKKN2 IL33R SERPINA4 CDH5 PLA2G2A KLKB1 NAAA CRIPTO CFHR2 SIGLEC6 KYNU MST1 CXCL11 XRCC6 CNTN2 MICB LILRB1 ENTPD5 IGF2R ICAM5 GRN IL18R1 PON1 F7 GNLY C7 C4A TXNDC12 SPARCL1 TNC ITIH3 CCL7 IL25 HPX HRG CST2 PDGFRB SLAMF7 CD209 RARRES2 TIE1 CAMK1 FCRL3 MBL2 ACP1 FCN2 AHSG IL17RA SPINT2 SAA1 VEGFA CST1 CPNE1 IL6R MICA IL17RB SEMA3A LYZ SIGLEC14 BST1 SELE ICAM1 CPB2

Column: pcbi.1007882.s008.xlsx-S3_-_validation_pQTLs-SNP_closest_gene
Genes (73): CST2 LRRC61 FCRL3 LILRA1 SLC34A1 C2 KLKB1 CXCL11 YIF1B MBL2 CFHR1 SPARCL1 MRPS21 LRRC2 IL33R HPS5 CCL13 KLK10 PRPF3 C7 TIMP3 SH3YL1 TNFSF8 ZC3H13 CFHR4 IL6R ZBED11 BST1 SCARA5 ICAM5 HRG PROCR ITIH3 SIK3 RPRD2 CDSN MICB PDGFRB CXCL10 ITLN1 MCF2L KNG1 DSTYK CPB2 PPP1R9A CFH CHDH GNLY PTGR2 DAG1 FETUB TGFBI ESD WFIKKN2 TMEM175 CPOX SIGLEC6 FCN2 ABO KYNU HGFAC CELSR2 GPX1 CYP21A2 SERPINA4 CPN1 SLAMF7 LEPR AHSG IL17RA ERAP1 TRIM29 ALKAL2

Column: pcbi.1007882.s012.xlsx-S7_-_overlap_with_public_eQTLs-Protein
Caption: We assessed the overlap of the 113 validated pQTLs with known eQTLs (**S7 Table**)  Overlap with public eQTLs.Overlap of the validated pQTL associations with public eQTL associations (GTEx Consortium).(XLSX)  Click here for additional data file
Genes (40): CFHR1 PON1 BST1 GRN ECM1 CD33 IDUA KLK11 MBL2 GPC5 TIE1 HGFAC SAA1 INSR ERAP1 IGF2R LEPR CNTN2 IL25 CRIPTO KYNU NAAA ICAM1 CFHR2 ERVMER34-1 TIMP3 KLKB1 ITIH3 CFB CPNE1 PCSK7 CCN6 MICB ICAM5 IL6R FCN3 GNLY FCRL3 CD209 MICA

Column: pcbi.1007882.s012.xlsx-S7_-_overlap_with_public_eQTLs-Protein_coding_gene
Genes (71): CD209 IL33R PCSK7 CD33 ITIH3 FCN3 ICAM1 IGF2R ECM1 CST1 IL1RAP NAAA CPB2 TNC SPINT2 GRN KYNU ACP1 FCRL3 LEPR BST1 MBL2 LILRB1 CFHR2 FLT4 SAA1 TXNDC12 SPARCL1 IL6R KLKB1 CDH5 F12 SLAMF7 CPNE1 CFB ICAM5 TIMP3 PLA2G2A RARRES2 ERAP1 GNLY CXCL11 IL17RB SELE MST1 HPX F7 KLK11 IL17RA WFIKKN2 IL25 SIGLEC14 C4A HGFAC CST5 IDUA CST2 PON1 SERPINA4 GPC5 MAP2K4 MICB TIE1 ENTPD5 SEMA3A CRIPTO CNTN2 MICA INSR CFHR1 C7

Column: pcbi.1007882.s013.xlsx-S8_-_overlap_with_risk_loci-Mapped_gene
Caption: (based on LD r2 > 0.8). Nineteen SNPs were directly involved in these associations (**S8 Table**)  Overlap with risk loci.Overlap of the validated pQTL associations with disease risk loci (GWAS Catalog).(XLSX)  Click here for additional data file
Genes (35): ICAM1 ENTPD5 SLAMF7 SIGLEC9 APEH CFHR5 MICB ITIH3 BSN ABO MST1 TCTA AMT TGFBI BST1 TNXB LEPR ICAM5 CHDH IGF2R CFB IL1RAP IL6R GPC5 F7 PHF20 CD33 MCF2L ACTR3C SLC34A1 CPN1 DAG1 SCARA5 FCRL3 CNBD2
